Source: Rummagene, which extracts columns of genes from supplementary tables. Genes are given as human symbols even where the study used another organism, and not in the table's order.

Genes (18): SLC27A3 FABP4 FABP2 PTGES2 SLC27A1 SLC27A4 PTGES FABP5 FABP6 PTGS2 GAPDH SLC27A2 CD36 MSR1 FABP1 SLC27A5 FABP3 SLC27A6
Column: DataSheet_1.docx-2-Genes
Caption: Medicine, Shanghai Jiao Tong University. The clinical characteristics of the participants are listed in **Supplementary Table S1**  Click here for additional data file

Paper: PMC9159278
